Gene lists read by software from the paper's tables and supplementary files (Rummagene). Names were converted to human gene symbols, whatever the organism studied; row order is not kept.

Genes (756): PLXDC2, DDX21, HP, CBS, BMP1, KRTCAP3, DOCK5, DPYS, CCN6, PON3, SCLT1, ZNRF3, RBMS2, UNC45B, ARMCX2, FAM111B, BAZ1B, ACLY, CNTF, CCNB1, CBR1, SUGCT, SYNGR1, PPFIA1, CPM, SLC27A2, PCNA, PRKAB2, GOLT1A, CCNB2, RPLP0, CHLSN, DYNLRB1, FOXJ3, ASB8, KIF25, RALA, SPAG4, ENPP1, MPZL3, USP18, ITPKA, PGAP4, BEX4, MAP3K5, IQCF1, RNFT2, SLCO2B1, DAPP1, NOLC1, TMEM38A, MPDZ, ASAP1, ZNF133, POFUT2, TPT1, DVL3, ILRUN, MARCO, SMC2, GPR143, FAM91A1, LGALS9, ICE2, IMPA2, TNFRSF1A, ARSK, REST, CKAP4, MAP2K5, KMT2E, MATN2, AIP, UGT2B4, DLGAP5, ANXA6, GPT2, FCGR2B, SNRPA1, PHF3, SERPINA1, PRKRA, DOCK8, CYP7A1, PLA2G4A, CD46, NTM, ATL3, TEP1, KLHDC1, CDK11A, PLPP2, MCCC2, PLCL2, FLAD1, BANF1, PHLPP1, LAPTM5, CD36, GINS3, C4BPA, CHEK1, KIAA0753, IL3RA, RINT1, CASP1, CAND2, TTC5, FXYD6, ARHGAP19, COIL, MYH3, ZFYVE27, SCAP, PAMR1, TFEC, DUT, EIF4EBP3, ULK1, TNNI2, ATF5, GNG7, EEF1A1, TREM1, HSPBAP1, COG6, TMEM135, CADM1, TMTC4, THY1, ERO1B, MYOZ3, SCGB1A1, ALS2, GLT8D2, METTL27, GLYAT, LGI3, LEF1, CDC45, RPL26, SYCP3, TMEM44, ZNF587, TNFSF15, SNX24, CD24, SENP5, RPL14, SYK, PAF1, STXBP6, CSF2RA, SEMA4D, UGT8, MAB21L4, LRRFIP1, FAM149B1, SRPX, HNRNPH3, TMSB15A, PM20D2, INSR, CCK, FYTTD1, CCR6, INVS, USP19, DDAH1, PJVK, RXFP4, ROBO2, LLGL1, GANAB, ALDH1L2, TMEM37, PPP1R12A, LAMTOR5, EEF1AKMT2, CDHR1, SPC24, GTPBP1, ZNF77, NUDCD1, HECW2, ZNF394, GALNT7, IP6K2, CDKAL1, SRSF5, TCIRG1, CEP128, CC2D2A, PHKA2, RPL10A, RNF8, CASP8AP2, DNAJB1, TNFRSF10A, MAL, MED31, ODC1, FBXO8, RAD51B, REEP6, UBE2C, CLEC4G, IFNL3, XPO6, CACNA2D1, PCCA, PDF, NFE2L3, DNTTIP2, ARRB2, ERH, MTTP, VPS72, LDB2, RPL27A, KDM3B, URM1, CDIPT, POC5, POLR3G, MAMDC2, MCM2, STIP1, ZMAT3, DPP10, SLC17A8, ARMCX6, IL17RB, CLCA2, ZBTB48, INHA, VWCE, CDC20, BHMT2, GTPBP10, GINS1, ATAD5, GPALPP1, PARD3, EGFLAM, OPRD1, SH3BGRL, CENPE, AVIL, EGLN3, SECTM1, AKR1C3, PGAP6, CENPF, NSMF, DIAPH2, MAGEH1, B3GNT4, MAP4K1, DARS2, ZNF397, PCDH1, ORC1, IYD, TGS1, QSER1, SVIL, PPIB, RPS6KB2, ARHGDIB, HTRA1, NR2C1, SDR42E1, LARS1, MTRR, NUDT22, C8G, BLTP3A, H1-1, TP53I11, SETX, YAE1, VPS26B, UBE2T, DDHD2, ABCC9, CBR3, RAD51AP1, MORC3, KIF23, NEMP1, SMPD3, TTC32, AQP1, SORL1, TMEM181, EHBP1, IFT38, NT5C3A, HSD17B14, CLTA, SLC26A11, C11orf24, VPREB3, ZDHHC20, KARS1, FEZ1, CCNE1, GOT1, DENND2D, GNG12, TNFRSF17, HOMER2, EMB, PDGFRL, CHN1, SGO1, COQ3, RPLP1, GTPBP3, RANBP17, CSNK1G1, FADS2, NOL11, ISG20, NAGS, MANBA, PARP14, SNAPC3, MT-ATP6, GTF2H5, VPS39, CC2D1B, PDZK1IP1, BFSP1, GLTPD2, PLK1, FEN1, ENPP4, TLR5, VSNL1, KCP, CA5B, NBAS, RPL37A, CCDC149, NOC4L, ACAA2, TMC8, CCL8, CYB5A, SUPT3H, EHHADH, ADAMTS5, ADA, BACE1, SLC7A5, TMCO6, TSPAN16, HAMP, PCDH19, COL12A1, SPATA22, DDX18, GINS2, ACMSD, NAPEPLD, GTF3A, NUDT4, LHX9, MACF1, CD300C, PLK4, EPHX2, CYFIP1, BCKDHA, VRK3, RPP30, MAP4K5, DCAF4, IRF8, CYB5R5, B4GALT5, SPACA3, CARD11, SLC24A5, VPS33B, ZCCHC7, PPM1K, CLEC3B, TRAF3IP3, POSTN, ODF2L, TNNI1, PES1, SLC27A3, ILKAP, GSTO2, SCAPER, BTD, RBM19, ITGB3, ITPRIPL2, MX1, ARID1B, OXSM, FGD3, FGR, NEDD8, TK1, EFS, RAC2, ACSM2A, LZIC, HERC1, QTRT2, IGSF5, ALDH9A1, FGFR4, RNF125, ROBO4, NUBPL, TMEM38B, CDH15, MEIOB, RPS15A, FAM114A1, IFNGR2, ATP5PD, RETSAT, NME4, NANS, METAP1, DOP1B, GDPD3, TBL1X, CNOT4, TMEM131, TFG, PPP1CA, MND1, TLN2, BAZ1A, BACE2, VNN1, ING2, CLCN4, CIMAP1A, CYP1A2, MCOLN2, PHF20L1, PARP1, NES, QSOX1, BRDT, ANO10, PKN2, AMPD3, PAK1, AMN, ECH1, TUT4, SPDL1, THUMPD2, SCPEP1, HBG2, BST1, ZNF300, TMEM61, RPL30, GPX1, TTC9B, DST, ALOX12, CPNE3, AEBP1, SLC25A33, C2orf68, PAX3, GPR160, TRIM21, CAPG, MUC13, SNX6, PRMT9, DHX35, PLCD1, POLA2, GOLPH3L, STRN, HJURP, FYB1, NSUN2, UPF2, BHLHE40, IDO2, RPS20, SLC22A23, G0S2, POLR1B, CDCA2, UBC, NADSYN1, CD3G, ZNF577, PPM1B, MAP4, MS4A4A, PLA2R1, RIOK1, UBE3C, NDC80, MADCAM1, ORC2, EIF2B1, SCRN2, SCAND1, DICER1, CDIN1, NGEF, CALHM2, CSF1R, MYBPC2, NRIP1, GEMIN5, MAPRE2, AKAP5, DYNLL2, CHD1L, NCAPH, METTL23, PYY, GSTM1, URB2, SETD4, SLC17A3, PSAP, AASS, RHOBTB3, ZNF438, FOCAD, IDH2, CDCA7L, USP6NL, PPP1R3E, SLC4A7, PEA15, SCARB1, AHI1, ZNF829, BUB3, IFI44, VMO1, TAT, SNX15, PDCD1, NDEL1, COL6A3, SLPI, SPC25, FERRY3, CWC25, NLRX1, FABP4, TREM2, HELLS, PRX, BIVM, UPRT, LYN, EIF2AK4, SFPQ, SFTPB, KLHL34, PAK1IP1, MRPS11, ADORA2B, SLC16A7, CUL9, SKP2, APCDD1, GCSH, COQ8B, ESCO2, GJB5, CCNB3, CDHR5, PPEF1, TRIM11, SIAH1, CALML4, D2HGDH, MAN2A1, R3HDM4, ANKRD6, TGIF1, NAV1, TSLIG1, ADIPOQ, UBE2Q1, NAALADL2, ANPEP, FMNL2, ENPP2, UPF3A, PARP15, NCAPG, FOXS1, EIF4A2, GSTM3, KHDC4, ABT1, GNA14, KMT2A, EIF4ENIF1, SLC24A2, PBK, SLC16A11, MAPT, PLBD1, DHRS13, MTFR2, ATP5MF, OSCP1, SUMF2, CHM, ACO1, SLC39A9, DHPS, PCSK5, SAT2, INHBA, TBCK, UBL7, ADARB2, KDM5D, TRAK2, SLC66A3, RNPEP, ABAT, FADS1, TSPYL2, DHRS4, DIS3, MED27, MCM6, PLCG2, SEPSECS, DTD2, SPHK1, PRSS22, NPAT, MS4A7, RPL19, DHDH, COL6A1, SFSWAP, LRRC23, CORIN, CTPS1, RRM2, HUS1, SLC4A4, FKBP14, NRP1, PRMT5, RNASEH2C, LAMA3, AK1, DMP1, CREBZF, SUN2, PDE2A, CLSPN, RDH16, AMACR, RTN4, ASAH2, HEBP1, TMOD3, CIMIP4, HELZ, CCDC167, MTHFD1L, OGFRL1, AURKA, FGD4, TGFA, HSD17B6, NOMO2, GLMN, GM2A, SLC25A30, CNPPD1, EXOC8, C4orf17, LGALS3, NEO1, DMD, C22orf39, TIGAR, BORA, CIDEB, CAMKMT, LYPD3, CSNK1D, NUP98, CYB5D1, SPARC, CENPO, CASP4, POU6F2, EEF1AKMT3, CTSL, PTPRC, TPX2, CYGB, H2BC5, IQGAP1, RHOD, TNIK, VDR, GIT2, DENND1C, PRPF6, CCS, CCNA1, LAMC1, EYA3, VRK1, MAGED4, TYW5, RAPGEF6, TMEM106B, UTP15, AHSP, CTNNBL1, RPL36AL, APOB, IL16, SLIT1, ADRA1B, APMAP, ONECUT2, ZSCAN22, LIG4, GSTT1, RFC3, HMMR, ANK1, MAGED4B, GTPBP4, RCN2, VWF, VPS13C, UVRAG
Column: pone.0038716.s002.xls-Table_S2_all_DEGs_at_FDR_10-Unnamed_1
Caption: To define the biological functions of all the 808 DEGs (**Table S2**)  List of all DEGs selected at FDR<10%. (XLS)  Click here for additional data file

Paper: PMC3373568
